Paper: PMC13746459
Source: Rummagene, which extracts columns of genes from supplementary tables. Genes are given as human symbols even where the study used another organism, and not in the table's order.

Column: Beilstein_J_Org_Chem-22-1532-s001.pdf-0-Pages
Genes (5): RPS13, PSMD1, RPS17, RPS16, RPS15
